Gene lists read by software from the paper's tables and supplementary files (Rummagene). Names were converted to human gene symbols, whatever the organism studied; row order is not kept.

Genes (1370): NT5C2 TRPV6 TSPAN31 CALCR ZRANB1 CAPN15 GZF1 MED28 SLC5A8 MIB1 DDX24 RALGAPA1 PHRF1 SMG6 TRIP11 CIMIP2B MAP2K7 INPP5A TMCC1 MLLT10 TSPAN33 UROS EI24 SLC71A1 KCTD7 FNBP4 METTL1 PDE9A SRPRB DDX11 EFCAB6 MTSS1 FBXO6 NAA10 HTATIP2 CFAP126 LARP4 EPG5 TK1 SYTL5 PLK4 CCDC125 KIAA0586 AKR1B1 PDE12 TUT4 ANXA5 AGO2 KLKB1 RAB24 GRINA ANKRD55 SNX13 USP30 USPL1 RALGPS2 CCKAR HDAC11 PGM1 OSBPL6 AASDHPPT ADRB2 SNX19 CHIA FDFT1 PRRC2C RNF185 ADCY2 MRPS30 PARP12 NOLC1 DNMBP GPX7 GAL3ST1 PHOSPHO2 RARS1 NLRP5 SLC13A2 PPP2R1A EDEM1 GATA4 KLHL12 VNN1 PDSS2 TRIM3 REEP4 ARHGAP32 RAE1 ARHGAP45 ABCC1 HPSE EPHX4 NR1D2 SRF TESPA1 AGPAT4 LRMDA GOSR2 CUBN INTS3 TBX20 METRNL LIMK2 CAPN8 FHIP1A MRPL24 WBP4 TBC1D4 USP4 BFAR HPGD TTC16 MADD ORAI1 PLPPR5 FLVCR2 NMT1 TM9SF4 GRIK2 TFG UBOX5 TNFRSF1A SMN1 SLC26A5 COX18 CD163 NPRL3 NIT2 LAMA1 ABCF1 PACSIN2 SSR2 SUPT5H RAB26 ZBTB18 PHKG1 GDPGP1 TGFBR1 STK25 TMEM47 GFPT1 HEXA TM2D3 ARSI RAB30 GOLGA4 TBCEL RPTOR PCNX1 EPS8 TMEM135 CRTC1 PRDX1 KANSL2 TDRD1 SLC4A10 ANKRD13C PEX12 AARS1 ZFYVE21 P3H3 ANKRD28 RPS6KB1 UBE2G2 POLR1H PRUNE2 BET1L GDA SLC17A8 RNF38 PTK2 DCAF12 SLC45A3 LETMD1 TAF1 PBDC1 RUNDC1 GRID2IP PARP1 PFKFB3 RAD18 SLIRP ALG9 FHOD3 PXMP4 HIVEP1 XIAP DFFA CRYL1 DCAF17 RECQL5 NPAS2 SMG9 EFR3B CHST15 DCAF7 SETD3 TLK1 THAP9 CSAD NUP54 CLASRP PDLIM7 FAM161B MYRIP CMPK1 AADAT SORBS1 ISY1 SLC31A2 NME6 LDLRAD3 THEM6 TTF2 ANKRD39 SLC6A8 TBCD BMP2 HELZ2 NR1I3 RANBP10 CDYL ACAD10 SLC16A4 GBF1 EYA1 PPM1K PTRH1 SIRT1 GORAB ARHGEF10 CALR CAD SLC23A2 ADAMTS9 COA1 C1D MAP2K5 LGR5 CD22 ARID5B ADGRB1 PNMA3 DDO DROSHA GID4 PPP1R13B PPP1R14B TTBK1 MCM10 UBTF DDX52 MGAT2 CLIP3 FOXK2 PPP4R1 SYT1 TGS1 AMBRA1 FHDC1 SLC44A2 HECTD2 KIF19 LAMA2 LRIG3 SERPINB1 U2SURP TM2D1 PABPC4 COA4 POMGNT1 GPANK1 GALNT14 TXNRD3 RAB40B CRK SIAE KCNK4 POLR3E PTPN4 PATL1 CD163L1 TRAPPC11 IPO9 HSPE1 SCN10A BPNT1 MYO19 NUS1 KNTC1 SMARCD1 GAA ZDHHC3 KCNQ1 PJA1 RETSAT RBM25 CLCN2 MGAM RRBP1 SFSWAP NLK SPATA20 NUDT16 HPRT1 MEIS1 ARID1B IPO13 FBXL20 LARP7 SH3GLB1 POLK NPR1 ADGRD1 BRSK2 WRAP53 CA2 NR2E3 NEK1 AKR1B15 VPS13A RNF10 MRPS26 SLC6A17 ZGRF1 ZBED5 CNGB1 DNASE1 TBK1 SPRTN PHF6 SLC35D2 WLS SLC27A2 CASP9 ENTPD1 ZNF44 MYCBPAP TBC1D5 CASD1 ZNG1A CLK2 TEX30 CEP290 NBEA ITSN1 JUN ELMOD2 KDM4B DNAJC7 RSAD2 ATP2B3 ZNF862 ADGRL3 MYO1C ACSF3 CPO PNLIPRP2 PLXDC2 PMS1 LRRC47 PRPF38B UBE2H SLC1A2 D2HGDH ARL5B BCL10 RBM39 ARIH1 ACMSD AMN1 GSTK1 SLC60A2 CPSF1 CCM2 SGPL1 SSX2IP USO1 NUCLEOLIN METTL9 RREB1 MOB4 CYP26A1 PON3 FEM1B FAHD1 RAB27A DGKD PANK4 SLC5A12 ZC3H15 CEPT1 RANGAP1 CD40 PIGG PPAT TPCN1 ITGA9 ZNF235 FBXO22 IGBP1 SYNJ1 HPS4 GGT1 CUL2 NAE1 BCHE DNAAF4 DCTN4 BAZ2B RBM48 SLC7A9 KALRN NPEPPS TRAK1 SLC47A1 SDSL ROBO2 GPSM2 TIMM10 PXN BCO1 TFAM TACC2 SIRT5 EIF4G3 PKM RALGAPA2 UBR5 SLC6A6 TTLL7 GTF3C2 TTLL5 TMEM132C MYORG VAC14 DYNC1H1 FAM114A2 MOGAT1 MECP2 NABP2 STUM GALNT12 TRIM71 ZDHHC22 ADAR DUSP28 CYP1B1 HIF1A TMEM63B MITD1 STARD9 GSE1 MPPED1 TMEM126A HSPA5 MTFMT NCAPD2 EGF TEX2 ECE1 CPD SPATA1 FNIP1 PSMG1 LRRC58 VPS16 KLHL13 SZT2 LMTK1 PGAP2 KIZ RNF141 AGTPBP1 ALG2 STAT5B STRN3 AMD1 HSPA4 KANSL1L TTC14 SNUPN SEC22B PIP ATAD1 RPL38 CHRNA10 NIPA2 HSPA12A PCED1A NEO1 CMTR2 ANKRA2 MED25 TUBD1 NCAN LCT FLNB HYOU1 SRP68 PIK3C2A ARFGAP2 TANGO2 MDH2 NAPG KPTN SRRM1 FUZ CLASP2 PAOX GTF2B PRDM9 VIPAS39 NARS2 ING4 CKAP5 GTF3C6 LCLAT1 ECD BTBD2 TMEM115 NPLOC4 TSPAN11 CFAP54 AKR1A1 MICAL3 ANXA4 SULT1C4 FAABTP LHX2 SRSF4 PGGHG SRFBP1 RPL11 TRAPPC2 DDX42 SHFL HNRNPUL1 PTPRO KDM4A NUBPL YEATS4 CROT P2RX4 ACSS2 ZNF207 ZYG11B KIAA1549 OXLD1 FKBP8 TSEN54 RGN SESN3 HEATR5B ACBD6 RBSN SH3YL1 PRKACB ERG28 MICALL2 PIK3AP1 FADS2 RETREG2 ANGPTL1 AQP8 EIF2AK3 NOSTRIN FAM221A DUSP3 USP44 SH2D4B TXNRD2 FMN1 PRTN3 PLA2G15 LRRC28 PLEKHM2 PEX6 SERPINF2 EOGT SIPA1L1 NPR2 DPP3 NOMO1 SLC24A4 LGMN MYO5A RTN4 TOP2A RPS20 AXIN1 DMD ECE2 TFAP2B DCTN1 KYAT3 GNB5 FBP1 FKBP4 KLHL21 ORMDL1 WDR73 PTBP2 EFTUD2 ABHD16A MOB2 DNAJC28 TFB1M PRPF19 BBS4 PECR PMFBP1 STAM2 PKDCC TSR3 SPCS2 GPR75 NCOA2 DAB1 KAT6B FAF1 ERCC2 MRE11 FHIP1B B3GALT1 BICRAL SF3B1 BCKDK MRPS7 GARNL3 WDFY3 MDM2 SASS6 HECTD4 PGLYRP1 ABHD17C TCF4 FURIN TSPAN9 SMG7 USP47 TNPO3 BRD2 PGBD1 PRPF39 DNLZ HSD17B8 WWC2 MEN1 DMBT1 GTSF1 HUNK MRPL53 EEF2 LNX2 ARRDC3 SPAG9 ALK NSF SLC25A13 ALDH16A1 RABEP1 TRIM2 AHSA1 ATP6V0A1 WNK1 YIPF3 SHB SMG5 RERG MSH5 WDR26 LTN1 IPO4 MKNK1 CACNG5 ACVR2B KPNA3 SPTBN1 SPOUT1 ARSB DOCK9 TAMALIN THTPA HECTD3 TRIO CSTF3 ALPL RPS5 FRMD4A EIF2S1 MYT1L LIN52 DENND5B IP6K1 RBM42 PARP2 PAX2 KCNIP4 MPST HSF1 ABHD15 SLC34A1 DENND2B SAMD12 CNBD2 GPN2 ZNF598 ZNF511 PCYOX1L SUB1 STIM1 NUDT9 PHC2 FBF1 SLC40A1 NCBP3 MEI4 RAPGEF4 USP24 COL12A1 LOXHD1 DOK6 GKAP1 PPFIBP2 FASTKD1 WDR81 SLC25A25 SNRNP48 SFXN5 GLB1 COL21A1 ASB3 PTTG1IP INTS5 REXO4 RPN2 CRLF3 DDAH1 ALKBH3 MBTD1 ADAT2 MAN2C1 MBD4 NTHL1 KSR2 ALG11 DACH1 MAF1 AP3M1 FMO5 TUBGCP4 CPT1A SF3B3 UBR3 SLC4A2 MRPL38 SLC6A4 SLC10A7 IDNK PDIA6 ZNF106 WDCP SF3B2 FGD6 RPS13 RBM5 ZFPL1 CREBBP TLCD3A GCN1 NWD2 GOPC ACSF2 UGP2 MRPS23 POLR3K DHX38 MXRA7 TMEM245 PSENEN NSRP1 NAGPA MAN2A2 MMACHC FUBP1 CAMK2D ISCA2 RAB32 ZDHHC16 ZNF436 CARHSP1 REST SLCO2B1 ZC3H12C TMEM41B SMPD3 MTO1 ABCC4 LONP2 TOM1L2 MTREX KDM1B CDIPT HARBI1 IDS CDK12 CDC45 CTSO DDHD1 TDP2 MASTL DHX9 ANKFY1 CEBPD FYRD1 GRIN3A ZC3H3 SPRY2 MRC1 ATP5PO ARFRP1 DHX29 PUF60 EXD1 TRPM6 TBC1D25 COPB1 APBB2 DOP1A ZDHHC21 DENND1A ZFYVE26 NDE1 SBNO1 KATNB1 TMEM134 CENPX HID1 CELSR1 MKKS RAD54B SUZ12 CPTP CHTOP GOLGA1 AGAP3 TBC1D2B LIG4 GOLGA7 PTPRM MTF1 NEK4 BBS12 SLIT3 TRAF3 DLG1 CDK2AP1 PQBP1 PDIA5 SNX11 CHST3 FNTB CAT AFTPH RHBG FMNL2 GTPBP4 CSNK1G1 DNM1 TAOK2 SEC23IP CTDSPL2 CYLD PRDM14 PCP4 PPP2R2A RSBN1 STK26 TMEM260 NEK7 BHMT RNGTT MCOLN3 GUK1 MRPL20 COPE BRCC3 KIF9 MIX23 CBX3 GPR180 DDX46 GRWD1 HELZ SEL1L DENR GMPPB HEATR3 EDC4 MED11 METTL2A CRIM1 WDR89 NAGA CARMIL1 MTTP SRGAP1 THAP11 SLA FRMD8 B3GALT5 ERI1 CLCA4 CPNE8 JARID2 GAPVD1 MLXIP MPDZ AHI1 TMEM170A KIDINS220 MLX SCARF1 CHN1 FBXW7 SCRIB GLRA2 STT3B NCAM1 TDG CYP2U1 MRPL12 ASIC1 SPTLC2 ARHGAP21 UNC5C DOHH DNAJB6 KDSR CPSF4 WASHC3 CUTC LSM1 ZAN RAD21 TJP1 RSL24D1 DTYMK NICN1 GID8 PLG TSEN34 DHX15 PIF1 SLC38A10 SAFB2 FKBP15 TLE4 NUP153 MRPL49 GEN1 ADGB FAT4 SLC16A14 SRSF7 IRF1 STRIP1 PXK LRP4 GOT1 MAOA UGDH ERCC6L2 CASP7 TLR4 SLC26A9 TRIM56 HCRTR2 LRP11 CNRIP1 ASB8 ZNFX1 TOR1AIP1 MRPS25 LMX1B PLB1 DNAAF11 PDZD2 COPS3 INSR KCNN2 TLL2 A1CF LIN9 TLCD2 SOCS5 CASC3 HEXD TRA2B MMAB CLN3 RIMS2 THAP5 MPP7 SART3 TAOK1 SLC44A1 TPCN2 HDAC6 ATG101 LIPA ATF6B NFAT5 SMCO4 USP2 SLC38A11 HECTD1 GPN1 CDH23 DEK OPCML CAPN9 KMT2C MKRN2 HMCN1 PIGM NFS1 GGA3 IPPK GFER PAFAH1B3 GRAMD4 NLGN4Y SEC23B DPF3 DARS2 EPDR1 MGAT1 MEGF6 USH1C GFOD1 LRRC20 LYAR COX10 RPGRIP1L TDP1 CSTF2 PTCD1 LRP2 RSRC2 SS18 TRMT10A YWHAE SLC17A6 REPS1 CHUK TADA2B MYCBP2 PGP SFI1 RNF139 WDSUB1 OXA1L GRAMD1B CRYZL1 EIF5 SNX21 TMEM138 DHX8 ARHGAP17 NT5DC1 GALC SRSF2 CORIN SMYD4 MTPAP PPP4R4 IFIH1 MCAM PCGF6 HOOK3 TNFRSF25 RAB5C SVOP EIF4G1 TECPR2 PIGP MRPS5 TEP1 TMPRSS3 MED10 INHBA ANXA3 PTPN11 LIG3 ITPR1 ADRB1 MFHAS1 MARK3 FBXL14 DYNC1I1 XPNPEP3 PPP1R7 SMYD5 EXTL3 TOB2 PLPP5 NTMT1 RBBP5 WDR24 POMT1 SMG1 TMEM198 SLC17A5 VPS8 CDC42SE2 G3BP2 DENND4A FKTN EP400 GOLIM4 PTPRF SMAD4 MRPL58 CHST14 SUCO KTI12 KLHL24 RAC1 AUTS2 EPB41L5 RIPK1 HMBS ZBTB47 PGAP4 APOOL DCAF13 IRX5 LITAF PPARG DIO3 MAN1B1 ADAD1 PRKAA2 CASP4 HUWE1 OGT TBP SLC5A6 SBF2 LHCGR TGFBRAP1 VPS13C ZNF816 TLR2 PLD1 ACSBG2 NARS1 NWD1 PRKN GLOD5 CALCOCO2 STAB2 HGH1 RAPGEF6 GCNT1 SLMAP CHST6 PPP2R5A SMOX STXBP5 INTS14 SRRM2 NPC2 ABCA1 TIMM29 JRKL POGZ INTU IFT70A HDDC3 PTH2R TMEM68 POLR2B SMAP1 PRPS1 PGM3 VPS35 CHD2 DYM FGFRL1 MED1 ZNF45 DDX5 SGSM3 MCTP1 CIAO2B CEP126 PDE2A STAMBP SLC39A11 HVCN1 REV3L TTC1 RARA SLC16A12 HYKK FAM13A BET1 GFM1 VPS53 ETV6 CCDC186 ECHS1 TTN SLC7A2 ZDHHC4 GLIS3 SGF29 CCDC191 MAP1B LRP6 COA7 SLC9A9 NUDT17 NGEF TDRD12 NFIL3 PIK3R4 ARL6IP1 TAF11 GIMAP4 SORBS3 PHF20L1 SLC25A31 SPEF2 PRELID1 AIMP1 HPGDS AMZ2 FMN2 RPRD2 COQ7 HHIPL1 USH2A KLHL20 TCF12 MIIP FBXO42 CCNG1 PAXBP1 COQ10B ENPP5 SLCO4A1 CCDC15 CASP3 KCTD21 COPB2 PIKFYVE GDAP1 SULF1 EPS8L1 CWF19L1 CAAP1 SELENOO DNAJC22 MANF PRDM10 LIMA1 TRAPPC13 SCMH1 KY ALX1 GCNT3 XBP1 GOSR1 ANXA7 RASA4 SLC41A1 FAT1 POLA1 DAGLB SLC17A9 RBFA DNAJB11 ZC3H11A ALDH1A2 SLC35E1 ABHD2 LIMCH1 TMEM69 PRSS12 MED19 IRF2BP1 PIP5K1A ANKS1A ATP7A RPL5 ZNF726 DYDC1 UNC79 SLC26A2 RABEPK XDH SLC31A1 PCSK7 ARHGEF33 LCMT1 MBOAT2 NSA2 GAN SLC68A1 PAX3 ACAD9 NCSTN APEH PLEKHG4 SLC35F5 ABHD14A RRN3 CLCN6 GPM6B CHST1 ATMIN TRIB1 PICALM TOMM7 CEP78 TRAPPC12 ZNF79 AKTIP DPY19L3 SDK2 SLC35E2B MPND HSPA13 CALU CTSL TET3 SNIP1 ACP7 SUPT6H ERMARD CABCOCO1 RNF115 KRIT1 DNAH5 IMPA1 RBM34 WDR5 DCLRE1A EIF2AK4 NEK6 ZFHX4 GIGYF2 PCDH1 RHPN2 IMPDH1 CPED1 SLC6A1 ARSJ CACFD1 PHF10 WNT2B SIX3 TXNDC15 ANKLE2 PHYHIPL SSNA1
Column: pbio.3000580.s022.xlsx-Gene_list-Total_C_Rota_12h_genes_with_mouse_ortholog
Caption: cycling transcripts between mouse and these two tidal species (Fig 7A–7C, S6A–S6C Fig, and **S15 Table**)  Eigenvalue results of circatidal transcripts in C. rota and list of genes with or without conserved 12-h rhythms in C. rota or A. diaphaha, related to Fig 7 and S7 Fig.Tab 1: eigenvalue results of circatidal genes in C. rota. Circatidal period, decay rate, mathematical and biological phase, and amplitude for each gene were provided as well as the mean value. Relative amplitude was calculated by normalizing the absolute amplitude to the mean. Tab 2: gene list of unique and evolutionarily conserved (in mouse) circatidal genes in C. rota and A. diaphaha.(XLSX)  Click here for additional data file

Genes (501): RBM25 USO1 SRRM2 TTLL5 SLC35F5 HSPA5 KDM4A MTF1 UBE2G2 PCSK7 TOM1L2 COA4 ABHD2 ATP7A RRN3 NAA10 GOLGA1 LIN9 PDZD2 PARP2 PPP2R5A TUT4 TOB2 DENND1A PEX12 SORBS3 ENTPD1 SHB SART3 PPP4R4 TBCEL MRPL20 FAM13A PRDM10 GORAB HSPA13 GTF2B MRPL24 DENND2B RAD21 CPTP SLC4A2 SRSF7 HYKK TXNRD3 DCAF7 RNGTT CEP290 ARRDC3 SEL1L BAZ2B TCF4 MRPL53 FASTKD1 FBF1 GTPBP4 NPAS2 VPS13C SPRY2 SEC23IP MAF1 PXMP4 ACBD6 ACSF2 SMG7 CELSR1 PHF6 STRIP1 HECTD3 GDPGP1 CALU CYLD ANKRD28 ORAI1 PUF60 CDYL KIDINS220 NDE1 EGF TRIM2 TNPO3 CDIPT SUCO NGEF RANBP10 TGFBR1 SLC40A1 KCNN2 SRSF4 PTPN11 JUN LIN52 PCYOX1L DDX24 TEX2 LIG3 MTSS1 FHIP1A PIGM TDG SPCS2 GRINA FBXO42 COPE LIPA FEM1B WDR89 SMARCD1 CSAD KLHL24 SLC44A1 DDAH1 EDEM1 MRPS23 RTN4 PLD1 DTYMK ORMDL1 LRP4 ZC3H15 TBC1D25 NOMO1 ZDHHC16 CHD2 TFAM SZT2 INTS5 FBXL14 ALG2 HDAC11 GSE1 SUZ12 OXLD1 PTCD1 KANSL2 RBM42 PDE9A LIMA1 CTSL GALC PIK3C2A BTBD2 INHBA NPLOC4 RBM48 TMEM63B SNIP1 INPP5A LCMT1 DNAJB6 ZFYVE26 MPDZ PDIA5 SPATA1 ELMOD2 ALKBH3 PPARG SLC35D2 MTFMT DDHD1 HCRTR2 COPS3 DMD AARS1 MANF DHX38 USP2 ABHD16A COQ10B ALPL RARS1 SBF2 BET1 BHMT GMPPB SFXN5 SYT1 ECE2 MIX23 COX18 FAHD1 TSPAN9 LONP2 TECPR2 LRP6 GPN1 POGZ UBOX5 POLR1H RUNDC1 MDM2 SH3YL1 HGH1 ZFPL1 SPRTN LNX2 STAT5B PXK HEATR3 ATF6B FKBP15 SMCO4 FOXK2 NOSTRIN RAPGEF6 SRPRB METTL1 SS18 XBP1 USPL1 ECD CUL2 RECQL5 CUBN PTPRF WNT2B FGD6 NT5DC1 ABCF1 FKBP4 VAC14 TMEM69 SLC7A2 LGR5 PGBD1 MASTL SNX19 WDR26 XDH LRIG3 UGDH MADD UBTF PGAP4 SSR2 WLS TIMM10 GID8 MEN1 ZNG1A LMTK1 PPP1R14B FGFRL1 GPSM2 CHUK PGM1 GFER CSTF2 GFOD1 XPNPEP3 CRTC1 TANGO2 AP3M1 MEIS1 MAP2K7 TK1 RNF185 NFAT5 GOLGA4 FBXW7 PPAT CEPT1 ISY1 DDX42 TMEM41B SLC5A6 TGFBRAP1 PGM3 GRAMD1B TUBD1 GTF3C6 KLHL21 GATA4 PPFIBP2 CDK12 SMG5 DYM PPM1K IRF2BP1 PRKAA2 SRP68 DHX9 GBF1 NARS2 IPPK TMEM126A DENND4A HELZ2 GGA3 MLX BFAR DOHH SF3B3 NICN1 NIT2 SRF CSNK1G1 UROS CACFD1 CEP78 MGAT2 SRFBP1 DNLZ PXN LETMD1 TRAPPC12 TBP SEC22B FLNB BRD2 SGSM3 ADAR SMG6 NUDT16 CPSF1 ARFGAP2 SMN1 PPP1R13B ETV6 CLCN6 COPB1 TTC1 EIF2AK3 LITAF AXIN1 NFIL3 MPND TET3 NPR2 DLG1 PTK2 RAB32 ARFRP1 MAP2K5 GOT1 TEP1 EOGT ALG11 PTTG1IP SMPD3 DNAJB11 HNRNPUL1 TSPAN31 GPM6B ZFHX4 CPNE8 TRIO CDK2AP1 TAF11 AHSA1 RANGAP1 HPS4 PQBP1 MCM10 MEGF6 PRPF38B GIMAP4 SLC23A2 SEC23B GPN2 THAP11 SETD3 RAB27A SNX21 DENR RNF38 MRPS30 NPRL3 NME6 TFG PABPC4 FRMD8 REXO4 DNAJC28 PPP4R1 MFHAS1 MRC1 RRBP1 B3GALT1 INTS3 SLC35E1 RPS13 ABHD17C SAFB2 MBTD1 MLXIP DCAF17 POMGNT1 CAPN15 WDR24 DHX8 THEM6 DCLRE1A DDX11 SLC17A9 NEK6 FYRD1 ADRB2 RPS6KB1 MED19 PHOSPHO2 PGP INSR REPS1 UBR3 TRA2B TADA2B TJP1 COX10 SLMAP SLC10A7 CTDSPL2 FBXL20 KIZ CASP3 MITD1 SMYD5 FNBP4 OGT TLK1 NUS1 SLC35E2B DHX15 IP6K1 PCED1A NMT1 EPS8L1 CSTF3 SLC17A5 NR1D2 SNX11 VNN1 TMEM115 ROBO2 TBC1D2B COA7 PDSS2 COPB2 NEK4 ASB8 PFKFB3 RABEPK VPS53 CALR POLR2B G3BP2 STT3B TFB1M KTI12 SCRIB PDE12 CAMK2D LIG4 MMACHC HYOU1 HIVEP1 FBXO22 GRWD1 LRRC47 TLR2 DPF3 APBB2 FNIP1 HSF1 SGPL1 NR1I3 PCGF6 TRAPPC13 CASP9 PKDCC ZNFX1 CASC3 PHRF1 ZC3H11A TUBGCP4 NOLC1 LYAR FKBP8 FURIN GFPT1 CAD ARID1B BET1L GOSR2 MKNK1 NARS1 RREB1 MOB4 WDR81 SORBS1 AASDHPPT SPAG9 SLC6A6 RAE1 CAAP1 IPO4 UBE2H FAF1 RSL24D1 EIF2S1 TMCC1
Column: pbio.3000580.s022.xlsx-Gene_list-Shared_12h_genes_between_C_Rota_and_mouse_liver

Genes (623): NLK AGPAT4 FNTB STIM1 POLR3E PGAP2 NSF MAN2A2 HOOK3 GOSR1 FKTN ZDHHC21 PSENEN ADRB1 KDM1B TPCN2 UGP2 ALG9 HECTD1 BCKDK RBM34 ARL5B GSTK1 PHC2 ARHGEF10 SDSL FAT1 ACAD9 CASP7 NUCLEOLIN ATMIN PIKFYVE HHIPL1 BMP2 TXNDC15 ANKRD13C SLIRP ABCA1 HSPA12A SLC16A12 DDO TCF12 ACMSD YIPF3 CAPN8 IDS SBNO1 PIK3AP1 ZRANB1 HDAC6 ARID5B SNRNP48 STAB2 PEX6 ACAD10 GNB5 ANKRA2 PLG BCHE PARP1 EP400 ATAD1 CLCN2 TM2D3 CCDC186 FMO5 TRIM3 DUSP3 GOPC AGAP3 SMAD4 SSX2IP GALNT14 U2SURP CD163 ZDHHC4 TDP2 RIPK1 KIF9 HUNK EFR3B FMN1 CDC45 PRDM9 DOCK9 ARIH1 MRPS26 NCSTN SIRT1 RHPN2 LDLRAD3 USP30 DPP3 DGKD EXD1 TAMALIN P2RX4 CD40 BCO1 MPP7 COQ7 RBBP5 ECHS1 HEXA ACSF3 FUZ REV3L CNRIP1 LTN1 GPX7 TMEM245 MED25 MRPS5 ING4 SLC13A2 USP47 MARK3 GAN IRF1 PTBP2 HDDC3 SNX13 TRAPPC11 SFSWAP NUP153 JARID2 SLC39A11 CUTC TTF2 PAFAH1B3 SLC27A2 CD22 MAOA SSNA1 CPT1A PICALM ARHGAP21 DNASE1 UBR5 KLKB1 SPTLC2 BBS4 KMT2C ANKFY1 CCNG1 ANXA5 MKKS SRGAP1 ADGRD1 GUK1 STK25 CMTR2 HECTD2 ABHD15 TRAPPC2 APOOL AMD1 NTHL1 KLHL13 DCAF13 KLHL12 COL12A1 CCM2 ZDHHC3 SLC25A13 TM2D1 WDFY3 POLA1 DFFA DHX29 MTPAP CYP2U1 GLB1 SLC38A10 FUBP1 RAD18 EIF4G3 VPS16 IDNK NPEPPS CKAP5 VPS8 MSH5 PLA2G15 SLC6A8 WNK1 RGN DAGLB SLC44A2 PECR CBX3 USH1C EI24 GOLIM4 RPS20 MOGAT1 RABEP1 GAPVD1 AMZ2 WWC2 KDSR AMN1 OXA1L LRP11 RPS5 TRAF3 TTC14 SNUPN CLIP3 TBK1 AGO2 NCOA2 WDSUB1 TSEN34 NUBPL TRMT10A TMEM134 EPS8 MED11 SMYD4 RPL11 SESN3 SCARF1 RHBG FMNL2 KAT6B RASA4 EDC4 MCAM NAGA ERCC2 LIMCH1 EPG5 MKRN2 RPTOR PAXBP1 TNFRSF1A REEP4 NTMT1 CCDC15 IMPA1 ARL6IP1 RSBN1 RALGAPA1 EFTUD2 KCNQ1 PBDC1 KCTD7 BRCC3 OSBPL6 PDE2A NEK7 PIGP LRRC58 SLC16A4 SF3B2 ITPR1 IMPDH1 AIMP1 FBXO6 SLC16A14 TLR4 PPP2R1A NCAPD2 ABHD14A PRPS1 RNF10 AFTPH MXRA7 HMBS MICALL2 LSM1 PHKG1 HELZ GKAP1 SLC9A9 CCDC125 MAN1B1 CASD1 MYO1C D2HGDH RPGRIP1L GID4 POLK DUSP28 RALGAPA2 ABCC4 SMG9 WDR5 SMG1 SRRM1 HPSE ALDH16A1 HEXD CRYZL1 SLC41A1 PACSIN2 DPY19L3 TSEN54 TTBK1 ZBED5 STXBP5 RPL38 MTTP TNFRSF25 FDFT1 ECE1 PRDX1 SLC45A3 ADGB GZF1 TACC2 WDR73 FBP1 ZC3H3 STAMBP LRRC20 TOP2A ERMARD CCKAR TTN CPSF4 SLCO2B1 FAABTP PJA1 RBSN STRN3 GLIS3 GOLGA7 CDC42SE2 BCL10 PRPF39 KPNA3 IPO9 DNAJC7 ALDH1A2 SLC25A25 PIGG FHIP1B FAM114A2 USP4 IPO13 STAM2 TSPAN33 EPDR1 ANKRD39 CYP26A1 FHOD3 SLC47A1 ATP6V0A1 DDX5 NT5C2 PDLIM7 MRPS25 KPTN RBM39 A1CF NEK1 SCMH1 EIF5 DNAJC22 PSMG1 TBC1D4 PANK4 RBM5 ANKLE2 TOMM7 MRPL12 ANXA7 NPC2 MGAT1 KANSL1L ADAT2 SF3B1 MBD4 MRPL38 TM9SF4 RSRC2 PIP5K1A EXTL3 HIF1A SLC34A1 REST GAA ATP5PO MECP2 TAF1 RAB40B MED10 NFS1 DDX46 CRLF3 POLR3K GGT1 PTPN4 LAMA1 CAT ASIC1 PCDH1 SLC7A9 TPCN1 ARSB PRRC2C MPST LIMK2 ZBTB18 B3GALT5 RALGPS2 AADAT RAPGEF4 ERI1 PRPF19 NUDT9 FADS2 MYO19 HEATR5B KCTD21 HVCN1 TMEM68 DARS2 SIRT5 PDIA6 AKR1A1 KDM4B METRNL NUP54 LRRC28 BPNT1 MMAB CFAP126 HPGDS LARP4 PHF20L1 DCTN4 PIK3R4 RBFA SLC31A1 ZFYVE21 LARP7 ENPP5 CLASP2 PRKACB PRELID1 CRYL1 ASB3 FRMD4A ISCA2 CLASRP SLC26A2 DROSHA YEATS4 TMEM138 NABP2 SOCS5 TRIB1 TGS1 SLC5A12 RNF141 IGBP1 LCLAT1 NAE1 SLC5A8 TEX30 CIAO2B SLC1A2 GPANK1 ZYG11B XIAP ACSS2 TXNRD2 TLE4 RNF115 NAPG TLCD3A KATNB1 GAL3ST1 DCAF12 RPL5 MGAM KRIT1 PARP12 TMEM260 TBCD CMPK1 PHF10 TMEM47 TBX20 MLLT10 GIGYF2 ANXA3 DDX52 RAC1 PPP1R7 METTL9 RERG TRIM56 MYCBP2 PPP2R2A NSA2 MIIP PLEKHM2 CROT CHTOP PTRH1 GTF3C2 HID1 PON3 DENND5B PATL1 AKTIP MED28 NPR1 DEK PMS1 HARBI1 ERCC6L2 HPGD GLOD5 VPS13A CTSO CRK TOR1AIP1 IFIH1 NAGPA VIPAS39 DYNC1H1 GRAMD4 GDA P3H3 RETSAT MTO1 ARHGAP32 ATG101 NIPA2 INTU GCNT1 PAOX VPS35 SMOX PAX2 AMBRA1 AHI1 YWHAE WRAP53 HUWE1 PLXDC2 WBP4 ITSN1 CARHSP1 JRKL CRIM1 ANXA4 GPR180 SULF1 CLN3 FAM161B CREBBP NEO1 RPRD2 MICAL3 SH3GLB1 TSR3 C1D PLK4 TLCD2 DOP1A EIF4G1 SIPA1L1 SRSF2 ABCC1 RAB30 HTATIP2 SPTBN1 ARHGAP17 LHX2 PTPRM MED1 TMEM135 LGMN LRP2 LAMA2 USP24 CPED1 CLK2 CHST14 HSPE1 TDP1 ADAMTS9 SMAP1 SLC17A8 TBC1D5 RAB5C CHST15 APEH RAB24 MRPL49 EIF2AK4 AGTPBP1 RPN2 ZC3H12C SYNJ1 DCTN1 SFI1 KLHL20 THTPA TAOK1 MRPS7 SIAE MIB1 MOB2 AQP8 PKM PGLYRP1 CPD ACVR2B RARA TRIP11 GEN1 CWF19L1 SUB1 KALRN TRAK1 ITGA9
Column: pbio.3000580.s022.xlsx-Gene_list-C_Rota_specific_12h_genes_with_ortologues_that_are_expressed_in_the_mouse_liver

Genes (246): GFM1 ZBTB47 PIF1 COL21A1 NSRP1 UNC79 PLEKHG4 ZNF207 SLIT3 CABCOCO1 MCOLN3 ZNF816 MBOAT2 EFCAB6 DMBT1 GTSF1 CDH23 WASHC3 THAP9 SLA TIMM29 MCTP1 DACH1 DYNC1I1 MRPL58 ZNF436 NBEA TMEM132C KYAT3 FAT4 HECTD4 SPATA20 TRPV6 ZAN SLC6A17 GLRA2 MRE11 CHRNA10 NCBP3 SLC71A1 CALCOCO2 CCDC191 CD163L1 CAPN9 GPR75 EPB41L5 ALX1 CEBPD CARMIL1 HPRT1 ZNF106 TMEM198 KSR2 MPPED1 TTLL7 DIO3 STK26 ARHGAP45 CALCR LMX1B ADGRB1 MAN2C1 ZNF862 OPCML INTS14 CENPX GRID2IP NLGN4Y DNMBP MTREX PIP PCP4 ZDHHC22 TMEM170A GDAP1 MYO5A CASP4 DAB1 SHFL POMT1 STARD9 CORIN PNMA3 PLB1 SERPINB1 TFAP2B RETREG2 CIMIP2B PHYHIPL UNC5C COA1 ZGRF1 RSAD2 STUM HMCN1 NWD2 HSPA4 DNAH5 FHDC1 RAB26 NLRP5 EPHX4 SDK2 TMPRSS3 TTC16 SVOP ADAD1 SAMD12 CNBD2 DNAAF4 FLVCR2 RNF139 PRUNE2 SASS6 CHST6 HSD17B8 SLC4A10 TRPM6 SLC26A5 ANGPTL1 ZNF511 TAOK2 GRIN3A ARSI FMN2 CEP126 IFT70A PRTN3 ACSBG2 METTL2A RIMS2 AKR1B15 PRKN DYDC1 MYT1L PLPPR5 PGGHG USP44 ADCY2 SELENOO MDH2 NR2E3 FAM221A GALNT12 ALK KY ANKRD55 ANKS1A CACNG5 LOXHD1 NUDT17 SLC60A2 IRX5 SPOUT1 KIF19 PRDM14 PLPP5 ADGRL3 MYORG KCNIP4 CHIA MAP1B SLC24A4 NCAN SLC6A1 SLCO4A1 LCT SLC31A2 CA2 AKR1B1 SCN10A SGF29 CHST3 EEF2 TLL2 ZNF598 ACP7 KNTC1 SYTL5 SH2D4B AUTS2 GRIK2 ARHGEF33 CHST1 CNGB1 CLCA4 PTH2R GCN1 PTPRO SLC68A1 SLC6A4 ZNF235 CYP1B1 TDRD1 ATP2B3 NWD1 PCNX1 CPO SPEF2 GARNL3 NCAM1 LHCGR BBS12 SLC17A6 CFAP54 SUPT6H PAX3 PRSS12 BRSK2 KIAA1549 GCNT3 PMFBP1 SERPINF2 ZNF45 DOK6 KIAA0586 TESPA1 WDCP BICRAL USH2A ZNF79 SIX3 EYA1 TSPAN11 ZNF726 SULT1C4 ARSJ RAD54B PNLIPRP2 DNM1 KCNK4 SLC25A31 SLC26A9 ZNF44 THAP5 LRMDA ERG28 MEI4 MYRIP CHN1 SLC38A11 MYCBPAP TDRD12 SUPT5H DNAAF11 TRIM71
Column: pbio.3000580.s022.xlsx-Gene_list-C_Rota_12h_genes_with_ortologues_that_are_not_expressed_in_the_mouse_liver

Paper: PMC6959563 (part 1 of 3)
